Source: Rummagene, which extracts columns of genes from supplementary tables. Genes are given as human symbols even where the study used another organism, and not in the table's order.

Genes (305): CD248, ARRDC4, NSUN4, PANK3, ATF3, MBNL3, NME3, CEACAM5, PGM5, NUDT3, MAP4K5, IL21R, CD68, NXPE2, GNLY, ITGA10, STAT2, ASB2, RBPJL, S100A4, TMEM129, PIK3C3, ITGA1, FKBP8, MID1IP1, CREB3L2, PLD5, PLB1, TRIM59, DHX32, PEX11A, ITGB5, HDGFL3, SGO2, SLC29A1, PTGER1, FLT1, U2AF1, ANAPC15, MS4A1, SEMA5B, SFXN3, LHX9, ID2, SURF1, MCTP1, PRPS2, RGS6, RPL3, ABCD3, RMI1, SLC22A11, C5orf15, RAB3IL1, PMP22, JPT1, AVEN, HLF, MYH3, TUBB4A, EFS, MYADM, EEF1E1, EPSTI1, NANOS1, PARPBP, TMEM72, ZNF692, TRAM2, VRK1, ABLIM3, ERI2, POLE, GADD45B, ATP5MG, SEC23B, NCOR1, EEF2, PPM1B, CD93, GSTT2, PRKAR2A, TMEM50A, MKLN1, PHLPP1, LMF2, AGPAT2, CXCL3, IL36R, FGFBP2, IL27RA, CDR2, COX7A1, CST8, ATP2C2, ANPEP, CD48, GATA3, EPCAM, MTSS1, SLC25A28, MRPL4, ART5, GNAT1, ZNF844, NIBAN2, IL15, SLC7A11, ARFGEF2, PDE4A, MSMO1, LAIR1, UTP3, BARD1, ASXL3, UBE2R2, TEX47, PHOX2A, CCDC134, AP1G2, RASGRP1, POLD2, GAREM2, PIAS3, SERPINB7, ZBTB5, RHOB, SLC49A4, KDM6B, EYA4, ADAT2, ESPL1, GIPC2, ZBTB16, CRTC2, PRICKLE1, IGSF6, SLCO3A1, FZD6, LIFR, CHIT1, ARL2, INPP5B, JAK3, TNRC6C, CYFIP1, LYST, BRD7, PHF12, CCNDBP1, CXCL13, SERPINE2, CLDN2, LXN, OVGP1, ASF1B, EPO, OTUD4, SNX18, POLI, TYRP1, AHI1, FBXO27, CENPF, CD164, CLK4, KIF20B, KRTAP20-2, NSMF, ZNF264, HECA, SLC2A3, ACSS2, RIOK1, GPR68, MACIR, CANX, SEMA4A, SAR1A, CRIP1, SAT1, SMAP2, PI16, ALDH3B2, PPM1L, KIF5C, MIB2, KLHL15, ERCC8, DMD, FMNL3, EIF2AK3, IRAK2, MEF2A, WIZ, SLC15A3, TTF1, WASL, DACT1, PCMTD1, RPS3, ROBO2, LPIN2, DAD1, CNTLN, RBM3, FAM78A, CTLA4, PLGRKT, METRNL, SNAP91, SDC3, DENND6A, CSTF3, FAR1, RGCC, PRKAG2, SYNCRIP, CRTAC1, ARL4C, PIP5K1B, NID2, ZNF354C, PHKG2, C1R, HBEGF, CWC25, TRIM37, CD163, NCKAP1, IGSF23, ZMAT3, PRKCA, C1GALT1C1, LATS1, OAS2, HPGD, KBTBD11, CLDND1, SAE1, THOC7, NDUFB3, AKAP12, DNMT3A, PTH, MTO1, SLC22A14, ENPP2, TP73, TRIM14, FPR3, CENPE, IFIT1, UBQLN4, SFI1, TRAF1, AEBP2, ABHD15, EAF1, FBXO32, TSPYL4, ENOPH1, NTHL1, ATXN1, INAFM1, TLE4, PSMB2, STC1, CPE, PRKX, RTP4, DEPTOR, STX12, MORC3, CDCA8, DHRS3, SHC3, TMEM41B, MYB, QPCT, GTF2E2, VPS41, MKI67, GGPS1, CLK1, LAMP2, DUSP6, PIGK, STAC, XRN1, NKRF, TBR1, ITIH3, VAMP3, LSM12, PON3, SELENOP, WDR75, NUPR1, NOX3, VPS50, DDX41, MN1, NDRG1, ZW10
Column: 41467_2021_22975_MOESM7_ESM.xlsx-4_Genesets_used-Unnamed_134
Caption: the core eTreg cell genes, including BATF, CCND2, CCR8, TNFRSF18, and VDR, (Supplementary Data **4**)  Supplementary Data 4

Genes (299): IER2, EPCAM, IL10RA, CTNNA1, TRMT1L, RRP9, CYP4A22, CD40, NELFE, APBB1, EHD4, AURKA, DCK, GPR174, BBX, DYNLT2B, LRR1, NUBPL, ZC3H6, TNNI2, IL36RN, ENTPD1, TRAK1, EIF3L, STK4, GLB1, HIPK2, ARL4C, SECISBP2L, RPF2, SPRED3, C18orf54, COPS5, ESYT3, OTULIN, MDM4, BCLAF1, PIM2, PEX5, SMIM3, RPS3A, IL21R, C3orf80, INPP5A, TTC36, TMEM60, FOXH1, MPP2, HTATSF1, YPEL5, ATP11A, WDR75, ADCK2, PGAM1, FUT8, ZNF155, ST8SIA4, PRXL2A, TAF1, GADD45G, GCH1, AHNAK, HPS5, ATF4, CALCB, ECH1, PLCD3, TMEM45A, SLC25A17, ICAM1, LGALS1, PAQR7, GPR85, PATL2, LTBP2, ADAMTSL2, PPP2R5A, LRRC18, PSMC3IP, NSMAF, MRPL22, GPR161, RPUSD4, DAB2, APLP1, DCAF1, RNF214, EXOC4, OPN1LW, NEBL, CFLAR, ACTR8, OSER1, ACOT11, CCL2, FAM174B, NEDD9, IRS2, PLXNA1, LPGAT1, FARSB, MRPS6, AKAP8, CD83, ANKS6, PCED1B, S100A4, CABP7, JPH4, PRDX4, SLFNL1, MESD, ZNF689, SH2D3C, CPLX2, ILK, JADE2, ZC2HC1A, ERI1, TSHB, STAT5A, GFUS, GNLY, POLR3G, KCNJ8, FOXO4, PPIL1, ZFP36, OR2M3, INTS6L, ARHGAP36, SARAF, RGS12, PPP4C, AGER, SMARCD2, RPN1, TAF5, SMURF2, NFKBIA, MGAT4A, LGALS3BP, EMB, EMID1, SYT10, MXI1, LAMC1, TIPIN, CD200R1L, SLBP, ADAM19, CDC6, ATXN1L, MAGED1, EGLN3, HIF1AN, BCL2L1, ERI2, JMJD1C, B4GALT1, RXFP4, NME6, CD101, IZUMO1R, DDC, LBP, GAPDH, TUT4, RPS6KA4, SMC4, GRHL2, PRMT1, PPP2R2D, IRX5, F2RL3, FADD, PLP2, ARRB1, MGST2, NMI, JMJD4, USP29, LARP1, BIRC3, TUBE1, CD320, RDH11, ARID1B, EPAS1, APPL2, GRIK3, CHMP5, DCAKD, NRP1, WDR37, C9orf152, HS3ST3B1, SH3BP5, SEMA4C, HOXA5, SLC25A4, RNF216, GAB3, HEATR3, RAB3IP, UBA7, PRELID2, TRAPPC12, ATXN7, IVNS1ABP, SNAI3, E2F2, EPHX2, ZDHHC16, CCT5, GPR173, DDX18, OXR1, VPS8, RCBTB2, ME1, CTAG2, RGS1, DARS1, HNRNPA3, SEC24D, CTPS2, CTSB, TEX9, ZNF93, SLC8B1, IRF9, ELOVL7, IL2RB, CEP55, EVI2B, EVI5L, BLTP3B, ARHGEF1, ZNF641, LEF1, LBX2, BEX3, TOP1MT, CIMAP1B, RPA1, FKBP5, HES1, FOXC1, JADE3, SLU7, PDK4, NSD3, LHX5, MGAT4C, DUSP18, TADA3, SGK1, RIOX2, MAP9, FMNL3, HIRA, BRCA1, SRCAP, EIF2B3, RNPEP, SLC5A6, ITK, STK40, PA2G4, EIF2AK3, PSMB11, NAB1, EFCAB10, ARID5A, TRIM5, SLC26A4, B3GNT3, PRDM5, HOXD9, UBE2R2, TRIM29, PLXDC1, TNFSF14, ARL6IP5, PDCD1LG2, CCDC198, ACSS2, UTP20, SHPRH, RPE, RAPGEF1, FBXO32, YES1, SF3B4, GAST, CHTOP, SCO2, VIPR1
Column: 41467_2021_22975_MOESM7_ESM.xlsx-4_Genesets_used-Unnamed_135
Caption: the core eTreg cell genes, including BATF, CCND2, CCR8, TNFRSF18, and VDR, (Supplementary Data **4**)  Supplementary Data 4

Genes (301): GADD45B, BBOX1, ELK4, C8orf48, CLDN3, SLC16A5, GSTM2, VDAC3, MYL6B, ACLY, ZNF354C, RBM3, CCDC138, ARHGAP24, PLCB4, CXCR3, POP7, SERPINH1, RTL8C, IFNAR2, CHST3, ALB, KIF23, PHF6, PSAP, SLFN13, ACOT7, DHRS9, OTULIN, RAB40C, PRKAR2A, VMP1, UHRF1, RGS10, S1PR2, MSI1, IFT57, MPI, CHI3L2, FNTB, CNPY3, SVIP, MYH4, IFIT3, TRAF2, SLC16A10, SEPTIN11, UBE2L6, ABCG8, XDH, CD82, GSTO1, PI4KA, SIRPA, DMRTB1, ZNRF3, ARNT, PIGN, PPP2R2A, GALNT4, RBM43, ABHD6, GPATCH4, SAP18, HSD17B4, PHF11, ADRB3, S100A6, CD1D, MRPL15, ZNF467, RPS4X, HPCAL4, DIAPH1, CASP1, AHR, VEGFC, IL10RB, FN1, PLAGL1, CTSV, LSM4, NUCB1, NSUN5, RFC5, RNF31, KCNK5, H1-5, VCL, RMND5A, GCSAML, ATF6B, STARD4, SMPDL3A, SLC25A33, TGFB3, NHLH1, PLAG1, ZP2, PRC1, CACNG5, DBNDD2, SLC26A2, SCRG1, SEC24C, COPS7A, ABTB2, ZNF703, ST3GAL4, TRAPPC10, TREM1, CSPG5, INSC, RNF19A, IL2RA, CLTC, OGFR, DNAJC12, CRMP1, CLUH, AK1, CTCF, BCAR3, HSPA1A, NLN, THEMIS, NRTN, POR, CYRIA, PNPT1, SOX15, LYST, MC3R, PLK3, INPP5D, SLC38A1, CCNE2, PARP8, RUVBL1, WT1, PSME1, ARHGAP39, CPD, PDE4B, FKBP1A, RESF1, MAN2B1, DDB2, MMP16, SIRT7, EML3, CRIP1, FBXO3, CSE1L, RHOC, BACH2, C1RL, TRIM32, ATP6V1C1, CD44, DRAM1, SLC22A5, PECAM1, ATP6V0D1, JADE1, TPST2, SCN8A, KCTD2, LMCD1, TRAF3IP2, CSNK1G2, TOMM34, CCDC187, TRIM13, TGFBR2, STRBP, ADAM10, SIRT4, SLC19A2, TSLIG3A, PPIF, IGSF8, POLR3K, RNF135, MMP27, MAGEF1, CTLA4, FAM184A, GRK1, FCGR2A, GPX4, WDFY1, PIMREG, SLC9A8, HAUS3, AVEN, MYO1D, ACOD1, CCDC7, GATA4, DAND5, FAM120AOS, DCHS2, NDEL1, SLC5A3, RBM20, EMD, EPB41L5, IKBKB, PLA2G4E, HSBP1L1, TRIB1, FNDC3B, RBBP4, AFTPH, RTP4, IER5L, ZNF415, THY1, ATP6V1D, CDC45, HOXC10, DMXL2, NEDD1, SLC52A3, IMMP2L, BCLAF3, GSN, CHST15, TLN1, GABRR2, SYNGR2, MSRB2, TTC12, SLA, PIK3R3, SPINT2, SLFNL1, HCLS1, BRD3OS, CD163, RHBDL1, TRIO, GALNT10, TDRD7, PPP2R5C, ANKRD52, SLAMF7, CCR1, TNF, ATP5MC1, ENTPD5, HELB, EIF2AK3, KLF10, AREG, SETD1B, STAC3, CYP2E1, HSPA1L, WAS, SLCO1A2, RNF141, PDLIM4, ANXA1, GLB1L, EIF3K, NFE2L2, SH2D3C, ZC2HC1A, SKA1, ZCCHC3, SMAD7, TCEAL8, LIG1, PPP1R2, RAB18, JAM3, AMPD3, RAI14, KHDRBS3, LANCL1, RALGPS1, S100A10, GBP2, PRORP, A1CF, SEC23B, USP32, CDC42EP1, ENOPH1, CPNE3, ALOX15B, NPAS4, CCNG1, GOSR2, CCL23, DAXX, PPIH, OSGIN1, MCOLN3
Column: 41467_2021_22975_MOESM7_ESM.xlsx-4_Genesets_used-Unnamed_136
Caption: the core eTreg cell genes, including BATF, CCND2, CCR8, TNFRSF18, and VDR, (Supplementary Data **4**)  Supplementary Data 4

Genes (313): RALGPS2, BCL9L, VAMP1, CRYGA, S100A6, APOBEC1, RASL12, MFAP4, SLFN5, TEKT1, FNTB, IL2RB, ITGAL, KANSL2, DHCR24, LAMP2, IMP3, CD36, EOMES, ACAT1, DNAJC13, RASA3, PRODH, CRK, SLC28A3, CUL5, PUDP, NFE2L2, RBBP7, CXCL2, RGS10, DUSP6, GINS2, LIMS4, TMEM205, BNIP3L, ARG2, OLFML2A, GDI2, C1S, MARCO, SETD4, SARS2, ICE1, CLSTN2, PGP, RUNX2, MAGI2, GFI1B, MCM2, TFEB, WNT10A, LTBR, G6PD, GARIN5A, TRIM40, HERC1, FNBP1, ZEB2, TGFBR2, SPESP1, ADPRH, AKT2, POLR2D, SYT17, ZMYND11, DYNC1I1, IFITM3, SEMA4B, POLD3, ALAD, GABARAPL1, PRCP, DDX21, ZSCAN18, MBD4, SSR1, PSIP1, FOSL2, METTL22, GNPNAT1, PSMD6, NR4A1, ABCB1, TOB2, SRP19, DCLRE1B, SLC35F2, HOXD11, SEC14L1, HEXA, H2BC4, CLEC6A, PRR19, WFDC1, HSD17B12, SLC6A7, MAPDA, ITGAV, PTS, NDRG1, RNF150, LMO2, PLXNC1, CAPNS1, TMEM161A, PTTG1IP, TYW2, TEX13B, UNKL, TXNIP, WWP1, UBE2I, PANK4, HCN1, DHX58, SNRPA1, RPL11, URB1, GOLGA3, PLEKHA7, CDADC1, TDRD3, GFM1, CXCR3, HYAL3, RNF139, IGSF3, MTRF1L, PFDN5, YIPF6, MAVS, ITGB5, C1QBP, TRAF3IP2, THEM6, NEFH, GSS, MTERF4, AGT, PMPCA, ALDH5A1, MIIP, TMEM177, TMCC3, DCP2, ARHGAP19, KLF2, CLN3, IFNG, GPRC5B, CCNK, TOR4A, MXI1, EEF1G, FAM163B, RNF19A, DDB2, PDE4DIP, NDFIP2, AGBL3, ATG2A, SYNRG, CETN3, ZBTB40, TOX2, MYO1G, TRIB1, RHOBTB1, PIP4K2A, SLC2A1, DYRK3, TRIP13, UROD, POLR2F, RCN2, ADGRL1, NAMPT, MMP11, EXT1, P2RX1, TUBA4A, SESN1, SCGB3A2, PSMC4, XCL1, SPATA2L, AGPAT4, CD177, STIM2, ICA1, RECK, SLC39A1, E4F1, MYO9A, FZD5, TBC1D10B, TSPYL4, AK1, CEP41, CLUH, CIAO3, RSPH1, ALMS1, CIAO2A, STOM, ETS2, CNIH3, CPNE9, PTPN11, SLC2A3, ABHD14A, C9orf78, EPAS1, PRDM1, MAP3K14, PRADC1, TET1, HECTD3, ITM2A, TSPAN3, RFX5, TPD52L1, EMB, LHFPL4, KCNK7, CDKN1B, C1orf21, RPS4Y1, CD14, ARMCX6, OPN1LW, ITIH5, ZBTB42, RFLNB, POMC, IGFLR1, PRDM15, GALM, THAP6, KCTD12, AKR1C2, DCUN1D3, REL, DDX55, SAP130, TMEM140, SLC9A5, ENPP3, RNF8, MAD2L1, ESPL1, CYP4Z1, UQCC1, B2M, MMS19, MAPK1, SEPHS1, PDIA6, PDLIM7, IKZF2, SYT8, BMPR2, RPTN, SNX29, SFT2D3, PROS1, TMEM131L, EIF3K, ERLIN1, MCM5, CYBA, TOB1, CTSV, C6orf132, GIMAP1, SACM1L, SH2D2A, CHCHD2, FN1, CXCL9, CLTB, CD83, VRK1, CDCP1, MLLT6, MTHFD1, GRIA4, INSIG1, COQ9, SERHL2, PDZD11, DUSP14, FRRS1, MED22, ATP5MF, VPS37B, WASHC3, LMNA, JMJD6, PA2G4, TSPAN8, ARL4C, AGPAT5, LTB, ALDH9A1, SCO2, GPR155, ST6GALNAC2, RNF167, ADAR, GLCE, GPI
Column: 41467_2021_22975_MOESM7_ESM.xlsx-4_Genesets_used-Unnamed_137
Caption: the core eTreg cell genes, including BATF, CCND2, CCR8, TNFRSF18, and VDR, (Supplementary Data **4**)  Supplementary Data 4

Genes (308): TTC28, NAMPT, OAZ1, GLIS2, SGSH, SLC7A3, LRRK1, RNMT, AGFG2, SLC68A1, SMPD4, NCAPG2, MGST2, SAP30BP, RRAGD, VIM, PKNOX1, SMIM14, KRAS, DUSP1, ENTPD2, MAFF, DERL2, XRCC1, BST2, KIN, AKR7A2, SAMSN1, ASH1L, NLRP1, CCNB1, CSAD, MRPL51, SLC20A1, PARS2, GBP2, PLLP, SCAMP2, PARP14, STMN1, KLHL14, RNF115, NIPAL2, DRAM2, CREBL2, DDAH2, SMARCD3, GMPS, RBM38, CIB2, SCEL, EEF1AKMT1, PTPRK, CHD7, GPR171, KAT2A, NFIL3, C11orf58, EIF2B2, KCNQ2, CC2D2A, MNT, RNF10, DHCR24, NLRP6, IDI1, IKZF4, HLA-DRB1, PTPN1, KPNA3, PSME1, SLC35D1, DNMT3B, MED12, SIM2, ARID5A, PCSK7, STMP1, HOOK2, RNASEH2B, FHIT, PPP3CC, JAK2, RILPL2, ABHD10, CLCN7, MICU1, XIAP, SEPTIN3, LYPD3, SNX29, ZNRF3, UFC1, VPS8, IL17RE, LRRC59, CD27, STK25, FCMR, DIAPH1, TMEM176A, TNFRSF18, PPFIBP2, PGGHG, SPART, ZNF2, VAC14, CWC27, TBC1D1, LY6E, AGPAT4, KHNYN, FAF1, DSTN, IL33R, ODC1, TNRC6C, ZNF784, STK40, TGFBR2, RBM11, LSM7, DNAH17, EP400, SELENOK, SIRT4, CKS1B, SFT2D1, PI4KA, ALKBH3, TENT5C, VAMP1, KCNK5, POLR2A, DAG1, B3GALT5, FBXO17, STAT1, VPS37B, SDHAF1, WT1, CR2, ANGPTL2, TMF1, CHRM5, CHST15, MTHFD2, BTN2A2, EEF2, EIF4B, ETS2, RAB6B, ACOT13, SRC, RAVER2, NUDT4, PTPN6, ARHGAP21, NUB1, IGSF1, SPARC, MLLT11, KCTD11, GOT1L1, KLF3, ZFP1, TNFSF14, DNAJB4, SAP30, PMM2, BCL2L15, ST3GAL4, PSMB8, RNPC3, GATC, RELN, BLM, QRICH1, DIP2C, BRD9, TSPAN1, TROAP, DCP1A, TMEM141, CHST7, PRKDC, PRKAA1, NUDT9, DNAJB11, MSH4, DGUOK, TBCB, SLC2A4, FAM216A, GKN1, TTR, SRGAP3, GZMA, DCXR, ERRFI1, PDE12, CENPK, ADA, CEP152, BAIAP2, CYSLTR2, PGLYRP1, RASL10B, USP21, HLA-DMA, GIMAP4, IL32, NLK, UBE2R2, NAAA, RPS5, FZD2, NOL11, PPP1R16B, MED13L, LAPTM4B, FOXN1, FAU, GPATCH4, HTRA2, POU6F1, RPL19, MED7, THADA, ICAM1, EML3, GM2A, OASL, TMPRSS6, PLCB4, HIPK3, MDM2, CATSPERG, PYHIN1, TRAFD1, UBTF, S100A8, SERPINE2, MAP7, TMIGD2, ARHGEF6, HAO1, PROC, SLC4A11, NCMAP, SLC6A7, ATP7A, THOC1, PSENEN, TAP1, SCARB1, CFAP20, KLHDC10, FASTKD1, GYPC, ZSCAN18, SMG1, NES, FASN, CENPH, NRTN, KCNS3, DENND3, SIRPB1, ATXN2L, SRPK2, E2F1, CYP4V2, KLC1, RNF121, PSMD4, PEX3, FNIP1, DDX39A, LRIG2, MANSC1, PPM1B, GLOD5, RAB27B, CAPN8, PHYHD1, WDR6, NCBP2AS2, PERP, CCNF, SMCO4, SDCCAG8, TIMP2, MS4A7, ABCE1, REV3L, BCAR3, NAA20, CAPG, RPL36, ADAM17, SLC38A9, COMMD5, FAM120AOS, PBX3, MVK, GSPT2, FITM2
Column: 41467_2021_22975_MOESM7_ESM.xlsx-4_Genesets_used-Unnamed_138
Caption: the core eTreg cell genes, including BATF, CCND2, CCR8, TNFRSF18, and VDR, (Supplementary Data **4**)  Supplementary Data 4

Genes (304): ZDHHC4, SEPTIN6, CTDSP2, IFI30, GEM, ZNF800, FGG, SNRPD3, RNF40, DHX30, NAPG, RFX5, CAPS, PPP1CB, INTS3, VSIR, SDC3, IL31RA, AP2A2, DNAJA4, DDHD1, RRS1, DOCK7, NSUN2, SLC4A2, RAB9B, ENO1, HSF2BP, NNMT, ATP6V1H, ZSWIM1, CAMSAP1, CENPN, TUBE1, USP39, RARA, TMEM126A, TRIM39, FKBP8, HACE1, ENTPD3, MMP11, HSD17B8, ITGA6, ZYG11B, FRRS1, ATP10B, ARHGAP26, IDO1, DACT1, LPAR4, TRNT1, TAPBP, TBC1D31, CENPH, TPM4, MTRR, IL1B, KLF4, NUDT21, IL11RA, TGFBR3, ATP5F1B, DNAJC24, GLIPR2, GRK1, FADS1, DENND5A, IL7, RPS6KA3, CTSS, ZNF862, DGKH, MDFIC, USP16, KLRK1, SAGE1, TEKT3, TMEM179B, STAP1, ZNF573, BEX4, SLBP, DDT, GNPDA2, KIF15, RPS6, BAMBI, TSPOAP1, SRSF12, BTBD19, CRBN, PIAS4, ABLIM3, TRIM38, UNC13C, PYM1, ACADSB, SDHB, EHBP1, NRARP, SLC35F2, NR1I2, SERPINA2, FNTA, PLAGL1, PTPRS, AP1S2, TOP2B, CYTH2, PIK3CA, GPR65, HEY1, HVCN1, TMEM183A, TIMP3, XPNPEP2, PANK2, TFRC, HDAC11, CMKLR1, NPY, ANXA5, GSR, RIOK3, TST, USP12, RBMS1, ENC1, PRDM1, FBXO36, STAG1, SMDT1, SLC35B1, MGA, HEATR1, DIAPH3, POU2F1, VPS18, PTTG1, LIN9, CMPK1, GP1BA, GPR62, CXCR5, DGKE, MYOM2, NPRL2, NARF, ARHGAP31, SLC35D1, TRPM2, PML, KMT5A, RUNX2, NAA60, DTX1, RNF216, BUB1B, CHCHD6, PNPLA6, LACTBL1, OSTM1, MAPK8, STRN4, P2RY14, SLC38A9, VCL, FGF9, CYP1B1, INPP4A, RNF144A, IGIP, GZMB, ATP2B1, MMP3, CYB5B, CCT2, MS4A7, CEP135, IMMP2L, IKBIP, IL4R, NDUFA2, SUOX, GPHN, ENPP3, AP5Z1, NCALD, PUS7, SLC3A1, DIP2C, MUC1, TMCO1, CXCR6, PPT2, CDKN1A, AURKB, GADD45A, CEACAM6, PARP3, SNAPC1, SH3PXD2B, TNFRSF1B, HPS5, HAL, BCL6, GPC5, USP34, HYCC1, ELAC2, PUM2, DNAH7, VAMP5, DNAJA1, SERPING1, RHOU, SLC2A6, IL10, BTG2, WDR11, RAB43, HSPG2, TNFSF10, XDH, RIGI, H2AZ1, SNRNP70, ACP5, VPS54, CILP, NPC2, CMTM3, HOPX, CRYBA4, IL6R, TRAF3IP3, TNKS, ZBTB24, NOP2, PPP1R11, RHOQ, AGRN, AURKAIP1, RPL19, STXBP6, PRKD2, HIBADH, SELENOP, MPZL1, DRAM2, EEA1, TMLHE, MORN2, GPR63, PIK3C3, OMA1, SCARF2, AGRP, MAP3K3, AHSA1, NBEAL2, ADGRE1, CHD2, PTK6, SLC45A1, ARMC6, PHACTR4, MTCL1, PTPRN2, NFKBIE, CSTB, DHRS7, TCF12, KCNT2, MRPL2, RHOBTB1, MYO5A, YPEL2, APEX1, TRIP6, PRELID2, SNX27, EZH1, LY6E, PSPN, SOCS3, RCAN1, OSBPL3, PRRT1, PCOLCE, PANX1, IL12A, SEPHS2, ADAM19, MAP3K12, CLTC, CD93, ZNF367, SDC4, SLC35F5, OPTC, HMGN2, EMX2
Column: 41467_2021_22975_MOESM7_ESM.xlsx-4_Genesets_used-Unnamed_139
Caption: the core eTreg cell genes, including BATF, CCND2, CCR8, TNFRSF18, and VDR, (Supplementary Data **4**)  Supplementary Data 4

Genes (295): DAD1, GLT8D2, QSOX2, RAB3IP, TUSC3, TANC2, YWHAE, JAM3, ADAMTS15, RPS6KA3, IL6ST, DGKH, ACSL4, ARHGAP31, GPD1L, SNAPC1, RPP38, PACRG, NPB, ACADL, AKAP9, MUC15, FRMD5, SNRPD1, SLC4A11, EPHX4, BCL11A, GPC4, IL1R1, NCAPD2, A1CF, AMOTL2, NUB1, RASGRP1, TMEM116, UTP6, RP9, CDK2AP1, ATP8A2, EPSTI1, PPM1G, CENPH, ADAM19, TREM1, KDR, FAP, GTPBP4, DUS4L, IFIT3, ZC3H12A, LITAF, MPZL2, CASTOR1, TWSG1, CCR6, TTC39C, ADH1C, CD80, PHETA2, AP1S3, NOL12, MT2A, PDCL2, TBC1D24, NID2, ZDHHC14, MKI67, KCTD13, EEF1E1, RNF112, NPY4R, GGCT, TNRC6C, RUNX2, PEX2, CASP8, LMO4, INSR, ANP32A, ATOX1, POGLUT3, SCD, TIAM1, CHD4, MAF, ROS1, MRPL58, COL7A1, EVX1, INKA1, SLC9A9, SLC16A5, RPS26, GPSM2, PARP6, NLRP11, ATP5IF1, CA10, DHX33, SCO2, ATP5MG, MCUB, WLS, PTGER2, AS3MT, ATP2A3, IVNS1ABP, BHLHE40, ZDHHC11, MRPS14, SGF29, HYKK, ARHGAP12, SEC61A1, FLT3LG, SLC43A3, RAD1, KBTBD7, DPYSL2, DOCK6, RNF185, PPP4R3B, PSEN2, EMC1, TAPT1, MINPP1, MXD1, FGB, FOSL2, SETD1B, INPP1, USP18, NMRAL1, FOXA2, MARCHF10, DMAC2, GINS4, REV3L, TES, POLQ, ZSCAN29, S1PR2, SMARCA4, ATP2A2, LTB, SNCB, PTOV1, PRPF38A, TJP2, BCL6, PECAM1, FKBP5, GZMA, OCRL, PPP1R8, SARS2, BTBD1, HAS3, VAMP1, CEP68, NCAM1, VGLL1, PPP2R2A, YIF1A, SULT4A1, LGALS1, HAGH, GDI1, TRIM25, EFNA3, RINL, P4HA1, PSMD2, NARS1, SDHAF1, RHCG, DIPK1A, CRK, SYNE1, ERF, CACNA1G, PPP1R3C, AFF1, KLRG1, OR2H1, ATP6V0B, CCN4, CFH, ADCY6, MZB1, DNASE2, RABGAP1L, BPNT1, EIF4EBP1, BCAT1, EVL, ARID2, PPIG, GNPTG, MDH1, TSC22D1, MKNK2, LMLN, SEMA7A, EFHD2, GNB5, IFT38, APOBEC3D, CAPN2, HAUS3, IL40, IL2RA, CD2, TBC1D4, HOXC6, CDCP1, VAMP4, EVC, GCSAM, DNAJB2, TAX1BP1, TRMT11, MBNL3, APOL2, CUX1, AGPAT4, SNX5, YWHAQ, RAG1, CLEC4D, ATP5MF, NDC80, NKX2-5, ALCAM, IFT80, ZNF771, FN1, HPS5, ZNF141, EMC9, LYPD6, ATP6V0D2, HSD11B1, RPL9, CD9, MRE11, TRIM13, SIT1, HOXA10, ORC6, CSPG5, BARD1, ST3GAL5, TRIO, AHR, DDX18, OGFOD1, POLD4, CPXM1, TNNT3, CD70, TRIM47, NINL, RAB11FIP4, PODXL, STX1A, CD14, ING3, SH3BP2, CHURC1, PYGO2, TNS3, DSCAM, CCDC50, TOM1L2, PDGFRL, RHOC, PSMB5, SLC15A4, RNF187, CS, ATF7, FPR3, NUDT4, EBNA1BP2, SLC35F5, EVI2A, TACR3, MASP2, EOMES, POLG2, FASLG, ITFG1, AARSD1, CDKN2B
Column: 41467_2021_22975_MOESM7_ESM.xlsx-4_Genesets_used-Unnamed_140
Caption: the core eTreg cell genes, including BATF, CCND2, CCR8, TNFRSF18, and VDR, (Supplementary Data **4**)  Supplementary Data 4

Genes (297): CHD9, PTPRZ1, HOXB7, IKBKE, MORF4L2, MRNIP, LMAN1, CCR2, TMEM8B, EIF3K, SLN, GPA33, ARL3, CHST15, HS2ST1, PRKCSH, PML, RSPH3, STOM, DPYS, MAPKAPK2, DNAJA1, COG4, IDO1, TIRAP, ACY1, KIF27, UBE2F, ZNHIT3, XTBD1, RIGI, LCK, NOVA1, ARL8B, SAP30BP, ZBTB33, HPF1, DAAM1, UGDH, EXOC6, F13A1, CCR5, ADCK2, NKIRAS2, CCNE1, USP36, KBTBD2, BHLHE40, ZNRF1, RAB3GAP2, FSTL3, HAVCR2, RHBDF2, ZBTB34, KRT31, TRAT1, MEDAG, CACNA2D1, MBOAT4, PSD3, MGRN1, DIPK1B, ERBB2, HSD17B8, SDHC, TNRC18, TNFSF8, MRPS26, HCN4, KIF1C, SURF6, DCAKD, FBXL8, CRLF1, GYPC, NEDD4, CIB1, GCG, ZNF827, DDX28, ALKBH3, PILRB, DUSP4, PHYHIPL, ZNF341, TRAF5, H1-10, TSPAN5, ST8SIA4, GIT2, TUBA4B, EIF2B2, IDE, SLC16A5, TYMP, SPC24, IFNGR1, ARHGEF39, THOC3, BLTP2, CCDC34, PLK2, CTSW, DNAJC17, CHAF1B, MUC1, SLC39A9, RGS2, PBDC1, PDS5B, GZMB, OCRL, KIF4A, PDZK1IP1, GPR65, TAPBP, SLC47A1, PDGFC, PLK1, FRAS1, PDLIM4, S100P, STRN4, SELENOT, MCM7, IL1RAP, PER1, KCNK6, MAGI2, FAM13B, SCN8A, APBA2, EEF1D, PHF24, ESCO2, CSRP2, GRN, TES, TRPC1, PLCXD2, F8, MITF, ELAVL3, MCOLN2, AKR1A1, CDC34, PDLIM1, SLC39A1, IL2RB, EXOC1, MAP3K8, ETFB, STXBP1, ROR2, DENND2D, FMR1, INPP5F, CLCN3, NR4A1, BIRC3, RNF13, IL4R, ARC, PDCL, GDI1, MLLT11, RUBCN, ZBTB41, TFIP11, ERP29, HCFC2, TARS2, RFX5, PHACTR2, IGFLR1, TPCN1, IL1R2, CCT4, HNF4A, RNF19A, GPR152, ADRB2, PROS1, SLC16A1, SORL1, P4HA2, KDELR2, EGR1, SEMA6A, UBE2D2, BMP8B, PRXL2B, NOTUM, CCNL2, CHGB, SCML4, CNTLN, DMTN, PANX1, KIR3DS1, MBD6, ZHX3, TRADD, RANBP2, APPL2, SLC43A2, POLA1, GLIPR2, GTSF1, SLC22A9, VPS26A, RAB11FIP4, MAFB, PNP, RASGRP4, S100A4, WDR45, PFDN2, SLC25A32, MGAT4A, CST11, CSGALNACT1, TMPO, TMEM131L, IL22RA2, EZH2, CBX6, MSL2, RPS8, SLC43A3, HIGD1B, TM4SF1, GOLGA7B, GCH1, RNMT, RASSF5, OTOR, RAB22A, CDON, IL12RB2, DDX24, DDA1, SRP9, GALNT10, NANS, MLPH, ATG16L1, SLC12A5, SLC15A3, NCK2, FOCAD, TRIM26, IRAK4, ALKBH2, RUFY2, EI24, CCSAP, DISP2, RTN1, MTCL1, TDRD7, SLC49A4, FBXO38, CCDC39, SERTAD2, ST13, LBR, TIGIT, SLC12A3, WIF1, SLC25A11, NAB1, PTPN22, PSME2, NTRK3, AHRR, ABCG8, SIN3B, NR4A2, CEBPD, TNFRSF21, TMEM176A, PPP1R14B, CD164, TMEM25, ACTG2, RACGAP1, GAB3, FOXO1, POLR2I, DORIP1, RAB11FIP1, DDX18, RHOB, UBA5, ARHGEF3, GBP6
Column: 41467_2021_22975_MOESM7_ESM.xlsx-4_Genesets_used-Unnamed_141
Caption: the core eTreg cell genes, including BATF, CCND2, CCR8, TNFRSF18, and VDR, (Supplementary Data **4**)  Supplementary Data 4

Genes (292): ARL6IP4, TOP6BL, TOM1L2, DNAAF5, SNX9, SLC22A5, MYOC, BCL2L11, PRG2, WBP4, FAM50B, IGBP1, CISH, SYCE2, TTC33, MIF4GD, SESTD1, FREY1, ZNF287, SERPINB1, DNAJC25-GNG10, LHFPL2, HJURP, NKTR, NKG7, RIPK1, ADAMTS9, RPS9, EPM2AIP1, SLC12A6, SEC16A, VSIG4, RPS3, RARG, RBBP5, ACOT11, SLC43A2, BMPR1B, RYK, SOCS2, HIGD2A, IER2, SQOR, CENPH, RPS27A, TOR1AIP2, TSPAN32, GRIA2, YIF1A, PKD2, LAD1, PPP1R10, EEIG1, GYG1, INSRR, C1R, N4BP1, CBLB, DYRK2, GPAT3, GOLM1, KIF14, PIK3CD, DDX18, SPSB3, RNF122, PXN, ERP29, TMCC1, IL17RB, TTLL12, CLEC4C, ACAD8, BRD8, LMO4, BRCA1, DUSP2, NUP43, GNG11, CCR8, DOP1B, C3AR1, MAST4, RND3, ZNF354B, ALS2CL, DACH1, GPAM, ISOC1, CBLC, RUSC1, CDK1, TESC, FKBP5, FAM89A, PON3, DDN, TNRC6C, UTP18, SRGAP3, SLC25A13, CRELD2, REEP3, HNRNPH3, CAPN5, ZNF266, GOT1L1, DOCK7, TUBGCP3, SCARF2, EML6, CFAP43, CD7, TTN, GPR132, GFUS, USP34, KRTAP4-6, SLFN13, NAT10, NME3, AGA, PDGFB, TTC39B, RAB35, INTS6L, IL12B, MAP2K4, EPS8L1, SPRED3, COXFA4L3, CABP7, SOX5, CASP8, NCAPD2, MPI, IRAK3, TSGA10, VPS28, RASGRF2, SYNE1, RPE, EMB, SIPA1L3, SARAF, ARL3, JADE2, ECT2, PTPN22, MOB3B, GPRIN2, RCAN1, RPP14, NKAP, SPSB1, ZMYND11, CREB3L4, FOCAD, EEA1, AKAP12, SLAMF6, SELP, ST8SIA4, GPR160, PRDX3, RPSA, SPATA31F1, TAL2, PTGER2, UBE2D3, SPACA1, GRIK5, DACT1, SESN1, SDHAF1, IDH2, ID1, ACBD5, SLC16A5, BCL2L1, QKI, DPY19L4, TMUB2, DDX60, PABPC5, PKP4, EIF3I, PPP1R7, EFHD1, GRIA3, CD276, ATP5MC1, ZNF701, NR3C1, IL2RA, YAE1, STRN, CD47, RINL, TDRD7, ARV1, CDC42EP3, ZBTB2, KIAA1191, PXMP4, SUFU, TAX1BP1, GOLGA1, TGFBR3, CAB39, TBC1D8, PLAAT4, TTK, DNAJA1, GJA1, YWHAQ, USP25, ERGIC1, NFIL3, RENBP, ZFAND2A, HDGFL3, NOC3L, ZNF343, FOSL2, CARF, OTULINL, SEC22B, NFKBIA, MIA2, PDIA3, YOD1, CALCOCO2, HLA-DMA, SLC25A51, DUS1L, KCNAB3, LAMP5, RAD17, CTNNBL1, MFN2, MPEG1, PRMT2, CEBPD, CCN4, TRMU, NOA1, CAPG, HUWE1, GDF3, SHCBP1, BSND, LUZP1, STX11, SIRPA, EPAS1, ADAP1, JCHAIN, NCLN, SELENOH, SAGE1, SEC61B, LPAR4, CST3, UBQLN4, SH3RF3, DAPP1, MTMR3, EPHB1, ELMO3, CMC2, RNF157, RAB10, SMIM14, MRPL12, PRAMEF25, YPEL3, ESRP2, NDUFS7, PACS1, TFB2M, PCDHA12, PARVB, SPPL2A, ARRB1, SMAD1, ACSL5, CTH, PIR, DNAJB7, H1-5, PMFBP1
Column: 41467_2021_22975_MOESM7_ESM.xlsx-4_Genesets_used-Unnamed_142
Caption: the core eTreg cell genes, including BATF, CCND2, CCR8, TNFRSF18, and VDR, (Supplementary Data **4**)  Supplementary Data 4

Genes (304): MESP2, TRIM24, SLC30A1, SLC26A3, CDKAL1, SFR1, CFDP1, POLR1F, MAN2A1, IL1A, KIF21B, ATRNL1, AKR1B10, C3orf80, SLFN13, BEX3, CDX2, PTPN4, ATXN1, HMGCS1, NDUFB5, IFNGR2, PLAAT4, SELENOH, NRP1, CSTF3, GOLGA7, AGPAT5, RAP1GAP2, ARHGAP21, GLT8D1, TMED8, FOXRED2, CCDC88A, CLTC, CACNA2D4, CREB3L2, RPSA, ETV6, S100A7A, MRPL3, RABGGTB, SLC25A4, CHD4, STIL, MYB, AKR1B1, IL32, DSTN, GMNN, WSCD1, LYAR, PIK3R6, RASA4, FKBP9, ADGRG3, LRR1, GRPEL1, DHRS1, IL1RN, PPL, PTH, DHCR24, BOK, KCTD7, TNFRSF18, MMP9, GPATCH2, HNRNPK, RPLP2, POLA2, HSD17B11, ZNF165, AKT2, CREB1, SLC35F5, GNAI2, LARP7, GLMN, RERE, RPS26, CD1B, DPH6, WDR76, RBM47, TES, CXCL10, RHAG, ALG8, PCDHB1, NFU1, RPL7L1, RASGEF1B, IRX3, ZSCAN26, DNAJC13, H1-0, RIPOR2, IL18, RNASE4, CD99, AMD1, BTN3A3, TENT5C, EML5, NAMPT, ASF1B, ELN, RPS12, RNF13, ECM2, EIF2S3, MNT, PDCD1LG2, CXCL17, RNF139, VWCE, SRM, COL13A1, C1orf21, CCDC66, SARS2, TMED10, ITGB7, ITGAM, RBCK1, SLC18B1, STOML2, RRM2B, PLAAT3, NPPC, ANK1, CTAG2, RCOR3, B3GNT2, MRC2, NOLC1, ITFG1, NXT2, NBN, LRWD1, SLC4A10, COPS8, CALCRL, ITGB8, IER3, MPP1, CYP1B1, ZSCAN18, DCAF16, ATP8A2, H2BC5, RBM43, ASXL2, PDE6H, BDH1, ECI1, TRIM37, SLC35D1, TBX20, MRS2, MTRFR, DUSP1, SH2B1, PLEKHB2, SLC7A5, RABGAP1L, ORAI2, PHKB, MELK, FRK, DUS4L, AUH, TMT1A, NR1H3, CD3E, ARAP2, ITPKA, LDLRAP1, HTR7, TXNDC9, VIM, GRIN2B, POP7, TMEM258, KLF9, SLC11A2, MFSD6, SFXN3, SLAIN1, S1PR2, SGSH, SENP3, ZNF707, SELL, HINT1, SEZ6L, DDC, CLEC4D, DOCK3, ITPR1, MCAT, FGF13, PGK1, ARHGAP26, TBX15, MLEC, SAMD14, INTS6L, INPP5A, MRPL35, ELOC, LAG3, RNF19A, CHD9, SHLD2, MIDN, TOB1, SPR, GABRD, MRPS26, PLEKHO1, ARHGEF18, CTSC, SLC2A13, CDIP1, GLOD4, ADAMTSL5, MAPK13, NT5DC3, HELLS, EPSTI1, C2orf42, ADGRG7, GABPB1, FASLG, H4C4, NAB2, DPY19L4, SESN3, CDCA5, EXOSC4, RASGEF1A, SYCE3, MEX3A, RAP1GAP, BCR, TRIM25, WSB1, SEC23B, MX1, ZNF229, CYSLTR2, TAPT1, ATAD1, TEAD1, UCK2, COG1, TSEN2, RABEP2, OSR2, PRM2, HGSNAT, EID2, OTULINL, ERP29, RTP1, CAMK4, FANCA, H2BC9, GBP4, SYT1, CD4, DHX58, CCND2, RALBP1, MRPS12, MAF, RLN1, ANKRD50, DERL1, NCAPG, WARS1, C16orf46, TNNT1, GPATCH1, SDF4, DPH1, CXCR4, NDC80, PSMC1, SLAMF1, CPNE2, FMNL3, JUN, B2M, GFPT2, RIMKLA, FAM120B, REM2, ARHGEF10, CD8B, SRSF11, PDPK1
Column: 41467_2021_22975_MOESM7_ESM.xlsx-4_Genesets_used-Unnamed_143
Caption: the core eTreg cell genes, including BATF, CCND2, CCR8, TNFRSF18, and VDR, (Supplementary Data **4**)  Supplementary Data 4

Genes (302): TLL1, ANKRD50, NAGA, GABRB1, ZNF512, SRSF2, SEMA7A, SLC9B2, GLA, PYGL, LIG1, XKRX, POFUT1, ECM1, TPD52, SLC43A2, RSAD2, SLC10A6, CAPN9, CRIPTO, CELA3B, DOK7, NPDC1, RIPK2, CERS4, DOP1B, DHCR24, UBE2D3, S100A16, SAP30BP, CSF2RB, TK1, PRRT1, C1GALT1C1, CD3E, AKTIP, CREM, INPP1, CBFA2T2, NEUROD4, C2, NUPR1, IFI27, GPD2, FOSB, LPIN1, ATRAID, PNISR, SSH1, HCAR2, POLR3D, PPP1R27, SYT11, CD83, PELP1, ZNF506, RNF182, AP5S1, RCC1, VWA5A, FAS, LRP10, ATP8A1, UTP4, LIPA, DLX2, CAST, SEC11A, NCF4, NFKBIZ, CTTNBP2, NT5DC1, ZNF692, ITGA3, RASL10B, EIF5, MLLT6, ITGAX, LSG1, JAK1, P3H4, CRIM1, MAFG, PMP2, GPR15, ADAM12, ECHDC3, GSN, FOXC1, RBPMS, MTG1, TBC1D22A, FYRD1, CYB561A3, SMAD3, RBM47, DIMT1, NMRAL1, AKIP1, CHORDC1, GCA, EIF2D, APPL2, ACVR1, PLP2, NCMAP, TAFA1, CASP2, ZEB2, NDRG1, METTL8, HCLS1, ZFYVE9, ATP13A2, SLC26A11, MAP3K21, CA9, REV1, E2F8, SPP1, KIF26A, DMD, ETS1, UGCG, FHOD3, MYNN, ZNF225, PYM1, ARHGEF28, B4GALT3, RASA3, FBLN2, DUSP14, IRAK1BP1, CCT6A, PTGER2, ARL4A, SMARCB1, RSL1D1, CDKN1A, CFAP69, VEGFC, DPEP1, TNFAIP3, SRP54, OSBPL7, SYNJ2, PEX12, KBTBD2, RELN, SCFD1, POLD2, SOAT1, KRT76, PUS3, RAB4A, SLC8B1, NRDC, ZC3HAV1, GCH1, SMCO4, CLIC4, ABCB1, FAM193B, PRPF6, AMMECR1, TIAM1, DEPTOR, ASCC1, TRAPPC6A, PADI3, NXPE4, DUSP5, ADCY7, ZNF573, C12orf57, PCK2, ADRB3, DLD, CELSR1, IER2, N4BP1, KLHDC10, RASGRP2, PLEKHA5, SIAH3, TNFRSF18, SYNE2, NPC1, CTNS, GYS1, CRABP2, CCNB1IP1, ADH4, KMT5B, DGKQ, TEX30, PGM2L1, MAPKAPK3, RGS1, ABHD14B, SCG2, EXOC2, SNX5, MAP9, DLST, MAP1B, CITED2, PPP1R18, MALT1, PDLIM5, ARMCX4, WSB1, IFITM2, PRSS54, RAD51, GSDMA, HPGDS, DCTN5, RYR3, HINT1, YPEL3, ATP9A, GAPDH, E4F1, SUV39H1, PDE8A, FAM181A, VEPH1, ASNSD1, SERPINB9, PHF19, TUBA1B, IFNGR2, SPACA7, LIMS4, GPX8, SKP1, LZTS1, WDR81, SFXN3, SERINC3, SEMA3D, SCARB1, ALAS2, ASB8, BAIAP3, VPS8, CHEK1, PLAAT3, ABTB2, ITGAV, HAUS8, FOSL2, MED12L, RGS20, FRG1, SIGMAR1, SLC15A4, PIP4P2, CECR2, SDF4, HMG20B, CXCL10, MBNL3, FAM204A, PLEKHA1, SPATA6, CDR2, DHX58, AGPAT4, TXK, KCNJ15, ZNF580, NSMF, PMAIP1, RSPH3, ASMT, C1orf216, ING5, EEF1D, PBX3, THUMPD1, EHD4, REXO5, PSD3, BCL2, NEK6, STAM, ZBTB7B, MRPL52, MLX, FKBP2, TOMM20, FARSB, RRAS2, IL12RB1, CLK4, STXBP5, GOLIM4, IMPA2, AP1G1
Column: 41467_2021_22975_MOESM7_ESM.xlsx-4_Genesets_used-Unnamed_144
Caption: the core eTreg cell genes, including BATF, CCND2, CCR8, TNFRSF18, and VDR, (Supplementary Data **4**)  Supplementary Data 4

Genes (302): AP3S1, UBE2L3, PCDHB12, ARMCX4, SATB1, KCNH2, PGCKA1, WDR46, RFFL, CCR5, IFT74, ANKRD39, EXTL2, LIPA, PRIMA1, ELOVL7, HS6ST2, EXTL1, GRAP2, AP4S1, JAKMIP1, SAMHD1, GTF2IRD1, HMGB3, MX1, ATG9B, GRAMD4, NPNT, RPL8, AURKB, NDUFV3, GPHA2, MRI1, CCR8, AGXT, EGR2, DMBX1, RAD51AP1, INHBA, ETV7, P4HA1, BTN3A2, IL1A, MRPL51, DNER, CEMIP2, PRUNE1, PHF1, PABPC4, GZMB, SLC16A11, GPRASP2, AMZ2, MMD, TUBB2A, MYO1F, NUDT18, THUMPD1, TMEM74, CD2, PLXND1, TRIM13, DYNC1I1, TM4SF5, PCBP1, HYOU1, TLE4, NR4A1, ELMOD2, ABCC5, RSPH10B2, TMBIM4, HNRNPH1, TIMP1, TYMS, MTMR2, LDHB, FAM174B, ULK1, SAP18, METTL5, MCUR1, PIGP, CYP7A1, WDFY2, PUS7, UBE2E2, PPM1E, ZNF16, EIF3C, SLC11A2, CCNE1, TSPAN4, CD14, GYG2, PRP4K, NFKBIE, PRDX3, ETV6, NOVA1, NXPH2, PSMD7, SAMSN1, SPTBN1, CERS2, TRAF1, DENND5A, WDR44, CDHR3, VASH2, TSC22D1, RASD1, ACLY, SFXN5, AMT, ABCE1, ALKBH1, CTNNBIP1, CDC42, TMBIM6, ARHGEF12, STIP1, RUFY1, HJURP, DLL3, GJB3, PRNP, RGS16, PMP22, FAM131B, GPR85, PCDHA10, MRAS, VPS4B, ZNF165, PDP1, SLC12A6, ALS2CL, M6PR, PRELID3B, EYA3, DHX58, RASL10B, PRXL2A, ATRX, ZHX1, ASAH1, SF3B6, ANKRD17, NDC80, NSMAF, CPXM1, SUN2, CAMTA2, PDZD2, RUSC1, ZNF607, PTCD2, BCKDHA, SLC44A2, SDCCAG8, NBEAL1, RAP1GDS1, RIMOC1, TXK, COX5A, GTPBP3, BAG5, BACH2, CREB1, DPH2, AJAP1, ATF5, CCAR2, CDC37L1, PSMG1, MED10, ZMYND10, ERCC3, ACTR10, ACTN4, ATP1B1, RFC4, AIF1, CTNNA1, SACK1H, GSTO1, FRAT1, DMBT1, ID2, CRYL1, PDE3B, ACP3, HAUS8, TRIP4, TMTC2, ORMDL2, TUBA1B, CDKN1A, PSMB4, SNRPD3, BIN2, DUSP10, ERMP1, CLNS1A, LGI3, VPREB1, RPS6KA1, KDM5D, STX18, KCNK6, LDLRAP1, IL22RA1, SLAMF6, SLC25A2, ENPP2, KLHL23, COX5B, PHIP, ASTN1, PHACTR1, ACER2, NCBP3, TSLIG3C, RNF125, GTF2I, CNTN1, MRPS27, BPIFA1, AMDHD1, ABHD17C, GOLGA5, PPA1, NDRG1, MYD88, MOSPD2, TRMT10B, RPAIN, SLC34A1, KRT4, AFDN, ADI1, NME1, INPP5F, HSPA2, FBXL14, KAZN, ERBB4, MAP4K5, MRPL49, SGK1, PLEC, STON1, RGL2, MTCL2, NUDT5, CUBN, KRTAP26-1, CD22, NEMF, ITPRID1, REXO4, DNAJC3, TREX1, RRP8, FADS1, GAB3, RCBTB1, ARHGEF10, ZNF148, NSMCE4A, MTUS2, CDK6, PHACTR4, ISOC1, MEP1B, PDK2, GZMK, B9D1, GFOD1, RNF13, CCDC28A, NAMPT, DYRK2, NDUFB6, SLC35H1, CSNK1G2, VTI1A, UGDH, LRRFIP2, FAM161B, PSMD3, HAUS4, CITED2, SLC39A11, KRAS, TNFSF10, GBP3, GAD2, ARMC7, NUAK2, CAPZA2
Column: 41467_2021_22975_MOESM7_ESM.xlsx-4_Genesets_used-Unnamed_145
Caption: the core eTreg cell genes, including BATF, CCND2, CCR8, TNFRSF18, and VDR, (Supplementary Data **4**)  Supplementary Data 4

Paper: PMC8113485 (part 13 of 23)
